Paper: PMC11294076
Source: Rummagene, which extracts columns of genes from supplementary tables. Genes are given as human symbols even where the study used another organism, and not in the table's order.

Column: fcell-12-1374269.nxml-Table_1-Gene
Genes (8): BMP8A, F8, GAPDH, MMP1, MMP10, MMP11, MMP14, MMP2
